Paper: PMC2890666
Gene lists read by software from the paper's tables and supplementary files (Rummagene). Names were converted to human gene symbols, whatever the organism studied; row order is not kept.

Column: 1755-8794-3-22.nxml--Closest_Gene
Caption: criteria (p-value < 10-8). Specifically, 9 SNPs met these criteria as indicated in Table **5**  Significant genome wide association signals defined at Bonferroni thresholds for association tests (P) and false discovery rate controlled linkage-weighted P values (WP) for the eleven factors with linkage evidenceMMEPIP3-EGLIS3LDHAL6AANKS1B
Genes (5): ANKS1B GLIS3 IPCEF1 LDHAL6A MME
